Paper: PMC7579914
Gene lists read by software from the paper's tables and supplementary files (Rummagene). Names were converted to human gene symbols, whatever the organism studied; row order is not kept.

Column: 13023_2020_1586_MOESM1_ESM.docx-0-Approved_Gene_Symbol
Caption: coding genes, approved symbols and reference sequences are listed in Additional file 1: Table **S1**  Additional file 1: List of the analyzed PDC components showing the type of enzymatic activity, the Enzyme Commission (EC) number, the gene symbol, the HUGO identification, the reference sequences and the chromosomal localization (Table S1) and list of primers used in this study (Table S2)
Genes (5): DLAT, DLD, PDHA1, PDHB, PDHX
